Source: Rummagene, which extracts columns of genes from supplementary tables. Genes are given as human symbols even where the study used another organism, and not in the table's order.

Genes (7): GAPDH MYBPC3 MYH6 MYH7 TNNI1 TNNI3 TNNT2
Column: elife-68714-supp5.docx-0-Gene
Caption: the TaqMan universal PCR master mix (Applied Biosystems) with the TaqMan probes listed in **Supplementary file 5**  TaqMan qPCR Probes

Paper: PMC8367386
